Paper: PMC13544018
Gene lists read by software from the paper's tables and supplementary files (Rummagene). Names were converted to human gene symbols, whatever the organism studied; row order is not kept.

Column: v1.xml-Table_4-TF
Genes (11): CREB3 DBP ELK1 HSF1 PKNOX2 POLR2A RORB SRF ZBTB17 ZNF316 ZNF335
